Gene lists read by software from the paper's tables and supplementary files (Rummagene). Names were converted to human gene symbols, whatever the organism studied; row order is not kept.

Genes (60): NCAM1, NCAPD2, NCAPG2, NCAPH2, NEO1, NEU1, NOL3, NPY, NT5E, NUP50, OSBPL3, P3H1, PAM, PBXIP1, PDLIM1, PHOX2B, PIN4, PLCB4, PLCXD3, PLD3, PPIB, PPIC, PRC1, PRPH, PRSS12, PTN, PXDN, RAB3C, RNASET2, RPS27L, RRM2B, RTL1, S100A11, SCD, SCG2, SH3GLB1, SHC1, SLC2A1, SMC2, SMC4, SNAP25, SPARC, SVIL, TACC3, TAOK3, TERF2IP, TFPI2, TGM2, TM7SF2, TOP2A, TPBG, TPD52, TPD52L2, UGGT2, UHRF1, USP14, VAT1L, VGF, VIM, VPS36
Column: mmc2.xlsx-Molecules-Molecules

Genes (305): ABCA12, ABCC4, ABR, ACP3, ADCYAP1, AGA, AGRN, AIMP2, ALX4, AP1M1, APLP2, APOE, APPL1, ARID3A, ARL4D, ASCL1, ASIP, ATG5, ATP7B, BAG2, BAG5, BBC3, BCL2L11, BDNF, BHLHA15, BTN2A2, C5AR1, C9orf72, CBL, CBX7, CCAR2, CCDC6, CD38, CD3E, CDC14A, CDC14B, CDC42BPB, CDC6, CDCA7L, CDK5, CDK5RAP3, CDKN1A, CDKN2A, CDKN3, CEBPB, CEBPG, CELA3B, CFTR, CHL1, CHRM3, CLCA2, CNN1, CNN3, COL5A3, COPS5, CRABP1, CREB1, CRYAB, CSE1L, CSNK2A1, CST5, CTSG, CYP11A1, CYP1A2, CYP2B6, CYP46A1, CYP7A1, DAB2IP, DCK, DECR1, DEPDC1B, DHODH, DNAJB6, DNAJC5, DNMT3A, DYRK1A, E2F1, E2F3, E2F6, EDN2, EGF, EHF, EHMT1, EIF3E, EOMES, EP400, ERBB3, ERN1, ERVW-1, ESR2, EWSR1, FA2H, FABP3, FAIM2, FEV, FFAR3, FFAR4, FHL5, FOXA1, FOXF2, FOXM1, FRK, GABARAP, GABARAPL1, GABARAPL2, GBP1, GEM, GIP, GLI1, GLIS2, GP9, GPBP1, GPLD1, GRID2, GRK5, GSTA4, H6PD, HADH, HDAC1, HDAC2, HEXIM1, HINT1, HMG20A, HNF4A, HNF4G, HOXA2, HOXB2, HSF1, HSF2, HSPA5, HTR6, IFI6, IL20, IL31, IREB2, ISCA1, ITGA6, KCNJ11, KDM1A, KDM5B, KDM8, KRT5, KRT71, LBX1, LIMS1, LPAR5, LRIG2, LSM1, LSM10, MAGI1, MAP2, MBNL3, MDC1, MGA, MGAT1, MIEF2, MITF, MKI67, MKNK1, MLH1, MLIP, MSH2, MTA2, MYBL2, MYCN, NAT2, NBN, NDUFA13, NEFL, NME3, NOTCH1, NPB, NPBWR1, NR2C1, NR2F2, NRAS, NTRK2, NUMBL, OMA1, PAK4, PANX3, PAXIP1, PCLAF, PDCD6, PDE6G, PGR, PHF21A, PHOX2A, PICK1, PIGA, PLAGL1, PLXNA2, POMC, POU4F1, PRLH, PROX1, PSAP, PTGFRN, PTTG1, QKI, RAB22A, RAB4A, RABGEF1, RABL6, RAD23B, RAMP3, RANBP3L, RAP2B, RASA2, RASAL1, RASGRF1, RASGRF2, RASSF1, RASSF10, RBL1, REEP3, RGS2, RHO, RHOJ, RNF168, RNF43, ROR1, RPA1, RPL9, RPS6KA1, RPS6KA2, RPS6KA5, RPS9, RPTOR, S100A6, SAFB2, SALL4, SDHA, SELENOH, SERPINB5, SERPINB7, SERPINF1, SGCG, SIX2, SLC15A4, SLC29A1, SLC30A5, SLC37A4, SLC52A1, SMARCA5, SMARCB1, SMARCD3, SMG1, SMOC2, SNED1, SNF8, SORBS1, SOX17, SP100, SPOP, SPTBN2, SRI, ST6GAL1, STOML2, SYNGAP1, TAT, TBC1D7, TBX2, TBXT, TFAP4, TFDP1, TFDP2, TFEB, TH, THY1, TNFRSF9, TNFSF13, TP53, TP53BP1, TP53INP1, TPM3, TRD, TRIM31, TRIM54, TRIM72, TSC1, TSC2, TTK, TWIST1, TXNDC5, UBR2, UGCG, USP38, USP39, VAMP2, VAMP8, VCAN, VGF, VHL, VNN1, VPS4B, VTN, WASHC5, WDTC1, XBP1, YAF2, ZFP36L2, ZFP91, ZIC1, ZNF507
Column: mmc2.xlsx-Causal_network-Causal_network

Genes (8): CDK1, MCM2, MCM3, MCM4, MCM5, MCM6, MCM7, TOP2A
Column: mmc2.xlsx-Can_pathways_chromosomal_repl-Canonical_pathways_Chromosomal_replication

Genes (10): CTSA, CTSB, GAA, GBA1, GLB1, GNS, HEXA, HEXB, NAGLU, NEU1
Column: mmc2.xlsx-Canonical_pathways_CLEAR_signal-Canonical_pathways_CLEAR_Signaling

Paper: PMC11795799
